Paper: PMC13536406
Source: Rummagene, which extracts columns of genes from supplementary tables. Genes are given as human symbols even where the study used another organism, and not in the table's order.

Column: jds-21-3-1704_-_Supplementary_Table_2.xlsx-Sheet1-TXN
Genes (65): PIM2, IRF8, LIME1, UCP2, TSPAN3, HIGD1A, GSN, CCDC186, HMGN1, UGCG, HSP90B1, CYB561A3, RUNX2, ALOX5AP, APP, HERPUD1, GZMB, RUBCN, SELENOS, MYL12A, TCF4, SVIP, SMC6, PLAC8, PPM1K, PLD4, IL3RA, NME4, DCK, ADA, SNRNP25, BCL11A, OFD1, IDH3A, STMN1, KCTD5, ZDHHC17, CLN8, MAPKAPK2, PTMS, CD2AP, TLR7, C12orf75, CCDC50, RNF5, TMEM109, SPCS1, DUSP5, LGMN, NUCB2, GAPT, FCHSD2, OPN3, SERPINF1, PPP1R14B, SEC61B, NOPCHAP1, RUBCNL, RGS1, IRF7, NGLY1, SLC15A4, ALG2, OGT, SNRPN

Column: jds-21-3-1704_-_Supplementary_Table_3.xlsx-Sheet1-gene
Genes (10): CD2AP, PIM2, PPM1K, TLR7, TMEM109, MYL12A, SEC61B, APP, HSP90B1, SELENOS
